Paper: PMC13004963
Gene lists read by software from the paper's tables and supplementary files (Rummagene). Names were converted to human gene symbols, whatever the organism studied; row order is not kept.

Column: 41419_2026_8501_MOESM10_ESM.xlsx-Figure3D_JHOS2_ADA-Unnamed_1
Genes (253): ABLIM1, ACTB, ADGRB3, AFF1, ANK3, ANKRD33B, ANLN, APBB2, ARHGEF28, ARPC5, ASAP1, ATP2A2, ATP5MC1, ATRX, AURKA, B4GALT5, BAZ2B, BCAS3, BICC1, BIRC5, BRAF, C12orf75, CACYBP, CALD1, CALM1, CAVIN1, CCNB1, CCT5, CCT6A, CD9, CDC20, CDC42SE2, CDKN3, CENPW, CEP55, CHCHD2, CHD2, CKS1B, CLDN16, CLIP2, CRIM1, CTDSPL, CTIF, CTNND1, CYCS, CYTH3, DCDC2, DDAH1, DDX21, DEK, DENND2A, DIAPH2, DIAPH3, DLC1, DLGAP5, DNMT1, DRAP1, DYSF, EBNA1BP2, ECE1, EDIL3, EFEMP1, EIF1AX, EIF4EBP1, EIF5, EIF6, ERC1, ERCC6L2, EXOC4, EXT1, FABP5, FBXL17, FGF18, FIGN, FMN2, FNBP1, FNDC3B, FOSL1, GDA, GFRA1, GNGT1, GPC6, GTF3A, GXYLT2, H2AZ1, H4C3, HDAC8, HIVEP1, HK2, HMGB1, HMMR, HNRNPA2B1, HNRNPAB, HSP90AA1, HSP90AB1, HSPE1, HSPH1, IFNGR2, IGF1R, IMMP2L, INPP4B, ITGB8, JMJD1C, JPT1, KAT6B, KAZN, KCNH7, KISS1, KPNA2, KRT7, LDLR, LMCD1, LPP, LRBA, LRIG1, LRRC59, LSM3, LSM4, LSM5, MACF1, MAML2, MAP1B, MBD5, MBNL1, MDGA2, MEGF9, METTL16, MKI67, MKLN1, MOK, MYEOV, MYOF, NAA35, NCBP1, NCOR2, NDUFAF8, NFAT5, NIBAN2, NME1, NT5E, P3H2, PA2G4, PALLD, PAN3, PARD3B, PARD6B, PCED1B, PDE1A, PDS5A, PELI1, PFDN2, PHACTR2, PHB1, PHF3, PIK3C2A, PLAC8, PLCB4, PLEKHA5, POMP, PPM1G, PPP1R14B, PRICKLE1, PRKCA, PRR16, PRRC2B, PSMA7, PSMB1, PSMD14, PSMD2, PTGES3, PTK2, PTPRJ, PTPRK, PTPRM, PTTG1, PXDN, RAB11FIP1, RAD51B, RAI14, RALGAPA1, RAN, RANBP1, RASAL2, RBMS3, RERE, RORA, S100A16, SAMD4A, SBF2, SCD, SECISBP2, SEL1L, SEMA3A, SERINC2, SETX, SHISA9, SLIRP, SMAD3, SMC4, SMC5, SMS, SNRPE, SNRPF, SNRPG, SPIDR, SPIN1, SREBF2, SRGN, SRM, SSB, SSH1, SSR3, SUN1, SYNE2, TAF7, TBC1D2, TBL1XR1, TCF25, TIMM10, TK1, TMEM135, TMEM178B, TMEM50B, TNFRSF12A, TNRC6B, TOGARAM1, TOMM5, TOP2A, TPCN1, TPM3, TPST2, TPX2, TRAPPC9, TRIO, TUBA1B, TUBA1C, TUBB, TUBB4B, TUBB6, TUT7, TWSG1, TXN, TYMS, UACA, UBE2H, UBE2S, UCHL3, VCL, WWOX, XIAP, ZBTB20, ZFHX4, ZSWIM6
